Paper: PMC9993741
Gene lists read by software from the paper's tables and supplementary files (Rummagene). Names were converted to human gene symbols, whatever the organism studied; row order is not kept.

Column: 13287_2023_3250_MOESM1_ESM.docx-1-Gene_symbol
Caption: Bone samples (N = **1**)  Additional file 1: Fig. S1. Effect of siH19-2 on the expression levels of collagens, osteogenic markers and other H19-target candidates, assessed through RT-qPCR, 3 days after culture under osteogenic-inducing conditions (N = 6). Fig. S2. Decellularization of MSCs matrices. Primary MSCs from osteoporotic patients were differentiated for 10 days under osteogenic-inducing conditions before decellularization. After treatment with the decellularization buffer (urea 2 M), samples were stained with a) DAPI (blue) to visualize nuclei (scale: 100 μm) and b) hematoxylin (blue-purple color) to visualize nuclei and matrix integrity (scale: 100 μm). c) DNA and sGAGs content were measured. Non-decellularized matrices were used as a control. Fig. S3. In silico predictions for the binding site between miR-29-a/b/c and lncRNA H19. Fig. S4. Expression profile of H19 during early osteogenic differentiation stages in MSCs from healthy donors (N = 4) and osteoporotic patients (N = 4). Fig. S5. miR-29c-3p expression after transfection of MSCs with miR-29c-3p mimics, miR-29c-3p inhibitor or respective controls (NC-mimics and NC-inhibitor), and cultured for 3 days in osteogenic-inducing conditions (N = 6). Table SI. Donors of Human Mesenchymal Stem/Stromal Cells. Table SII. Primers used for reverse transcription quantitative real-time PCR. Table SIII. Mature miRNAs sequences according to miRbase annotations (http://www.mirbase.org/). Table SIV. Antibodies used for immunocytochemistry stainings
Genes (16): COL1A2 ACTB DLX5 COL1A1 RUNX2 BGLAP CEBPB FBN1 SPP1 COL3A1 CEBPA GAPDH SOX9 ALPL CTHRC1 VTN
